Paper: PMC5998130 (part 3 of 3)
Gene lists read by software from the paper's tables and supplementary files (Rummagene). Names were converted to human gene symbols, whatever the organism studied; row order is not kept.

Column: 41467_2018_4619_MOESM6_ESM.xlsx-specificity_CBP-Gene_Name
Caption: CBP (CREB-binding protein) and NCOA3 (SRC-3); two well-characterised co-activators of nuclear receptors31. We identified 1**4**  Supplementary Data Set 4
Genes (1427): A2M AARS1 ABCE1 ABCF1 ACAT2 ACIN1 ACLY ACP1 ACTL6A ACTN1 ACTN4 ACTR2 ACTR3 ADAR ADNP AGAP3 AGO2 AGR2 AHCY AHDC1 AHNAK AHSA1 AIMP1 AIP AKAP8 AKAP8L ALB ALDH16A1 ALDH18A1 ALDOA ALYREF AMOTL2 ANKRD27 ANKRD52 ANP32A ANP32B ANP32E ANXA1 ANXA11 ANXA2 ANXA7 AP1B1 AP1G1 AP1M2 AP1S1 AP2A1 AP2B1 AP2M1 AP2S1 APEX1 API5 ARCN1 ARF4 ARF5 ARG1 ARGLU1 ARHGAP27 ARID1A ARID1B ARID2 ARL6IP4 ARMC8 ARPC1A ARPC1B ARPC2 ARPC3 ARPC4 ARPC5 ARPP19 ASH2L ATAD2 ATF2 ATF7 ATP5F1A ATP5F1B ATP6V1C1 ATXN2 ATXN2L AURKA AZGP1 BAG3 BAG4 BAG5 BANF1 BAZ1A BAZ1B BCAS2 BCL7C BCL9L BCLAF1 BCR BLMH BLVRB BMS1 BOLA2 BOP1 BPTF BRAT1 BRD2 BRD3 BRD4 BRIX1 BTF3 BUB3 BUD23 BUD31 BZW1 C11orf98 C19orf53 C1QC C1R C1orf35 C3 C3orf38 C4A C8orf33 CA2 CACYBP CAND1 CAP1 CAPN1 CAPRIN1 CAPZA1 CAPZA2 CAPZB CARD10 CARM1 CASC3 CASP14 CAT CBX1 CBX3 CBX5 CC2D1A CCAR1 CCAR2 CCDC30 CCDC47 CCDC6 CCDC86 CCNT1 CCT2 CCT3 CCT4 CCT5 CCT7 CCT8 CD2BP2 CDC37 CDC40 CDC42 CDC5L CDC73 CDK1 CDK5 CDSN CEBPA CEBPB CELF1 CELSR2 CENPF CETN2 CFAP20 CFDP1 CFL1 CGN CHAMP1 CHCHD3 CHD1 CHD4 CHD6 CHD7 CHEK2 CHERP CHLSN CHMP1A CHMP3 CHMP4A CHMP4B CHTOP CIC CIRBP CIT CIZ1 CKAP4 CKAP5 CLIC3 CLINT1 CLIP1 CLK3 CLNS1A CLTA CLTB CLTC CLUH CMAS CMBL CMTR1 CNN2 COIL COPA COPB1 COPB2 COPG1 COPG2 CORO1B CPNE3 CPSF1 CPSF4 CPSF6 CPSF7 CRABP2 CREBBP CREBZF CRIP2 CRNKL1 CROCC2 CSDE1 CSE1L CSK CSNK1A1 CSNK2A2 CSNK2B CSRP1 CSTA CSTF1 CSTF3 CTBP1 CTBP2 CTCF CTDSPL2 CTNNA1 CTNNB1 CTNNBL1 CTNND1 CTSG CTTN CWC15 CWF19L1 DAP DARS1 DAZAP1 DBN1 DBNL DCAF5 DCAF7 DCD DCPH1 DCTPP1 DDB1 DDOST DDX1 DDX17 DDX18 DDX20 DDX21 DDX23 DDX39A DDX39B DDX3X DDX41 DDX42 DDX46 DDX47 DDX5 DDX52 DDX54 DDX55 DDX6 DEK DHX15 DHX16 DHX36 DHX38 DHX40 DHX9 DIDO1 DIS3 DKC1 DNAAF5 DNAJA1 DNAJA2 DNAJB1 DNAJC8 DNAJC9 DNM1L DNM2 DNMT1 DNPEP DOCK9 DPF2 DRC2 DRG1 DSC1 DSC3 DSP DSTN DTX2 DYNC1H1 DYNC1I2 DYNLL1 DYNLL2 EBNA1BP2 ECPAS EDC3 EDC4 EDF1 EEA1 EEF1A2 EEF1D EEF1G EEF2 EFTUD2 EHMT1 EHMT2 EIF2AK2 EIF2S1 EIF2S2 EIF3A EIF3B EIF3D EIF3E EIF3F EIF3G EIF3H EIF3I EIF3L EIF4A1 EIF4A3 EIF4B EIF4E2 EIF4G1 EIF4G2 EIF4H EIF5 EIF5A EIF5B ELAVL1 ELF1 ELOC EMD EMG1 ENO1 EP300 EP400 EPPK1 EPRS1 EPS15L1 ERH ERLIN2 ESD ESR1 ESRP1 ESRP2 ESYT1 ESYT2 ETF1 ETFB EVPL EWSR1 EXOSC2 EXOSC4 EXOSC5 EXOSC9 EZR F2 FAM120A FAM199X FAM50A FARSA FARSB FASN FAU FBL FBP1 FBRS FBXO22 FEN1 FIGN FKBP15 FKBP3 FKBP4 FLG FLG2 FLNA FLNB FLOT2 FLYWCH2 FMR1 FNBP1 FOSL2 FOXA1 FSBP FTH1 FTSJ3 FUBP1 FUBP3 FUS FXR1 FXR2 G3BP1 G3BP2 G6PD GABPA GAK GALE GANAB GAPDH GAR1 GART GATA3 GATAD2A GBE1 GCN1 GDAP2 GDI2 GEMIN5 GFPT1 GIGYF2 GIPC1 GLRX3 GLYR1 GMNN GMPS GNL2 GNL3 GOLGB1 GPKOW GPS1 GPS2 GRB2 GREB1 GRHL2 GRWD1 GSN GSPT1 GTF2B GTF2E1 GTF2F1 GTF2F2 GTF2I GTF3C1 GTF3C3 GTF3C4 GTPBP4 H1-0 H1-10 H1-2 H1-3 H1-4 H1-5 H2AX H3-3A H4C1 HAT1 HCFC1 HDAC1 HDAC2 HDGF HDGFL2 HDLBP HEATR1 HEXIM1 HINT1 HIP1R HIRA HK1 HMCES HMG20B HMGB1 HMGB2 HMGB3 HMGN1 HMGN2 HMGN4 HNRNPA0 HNRNPA1 HNRNPA2B1 HNRNPA3 HNRNPAB HNRNPC HNRNPD HNRNPDL HNRNPF HNRNPH1 HNRNPH2 HNRNPH3 HNRNPK HNRNPL HNRNPLL HNRNPM HNRNPR HNRNPU HNRNPUL1 HNRNPUL2 HP1BP3 HPX HRG HRNR HSD17B4 HSP90AA1 HSP90AB1 HSP90B1 HSPA14 HSPA1B HSPA1L HSPA2 HSPA5 HSPA8 HSPA9 HSPB1 HSPD1 HSPH1 HTATSF1 IARS1 IBTK IDH2 IGFALS IK ILF2 ILF3 ILKAP IMMT IMP4 INF2 ING1 INTS4 IPO4 IPO5 IPO9 IQGAP1 IRF2BP1 IRF2BP2 IRF2BPL IRF6 IRS1 ISCU ISYNA1 ITPRID2 JCHAIN JUN JUNB JUND JUP KARS1 KAT7 KCNT2 KDM1A KDM6A KHDRBS1 KHNYN KHSRP KIF23 KIF4A KIFBP KLF4 KMT2A KMT2C KMT2D KPNA1 KPNA2 KPNA4 KPNB1 KRR1 KRT1 KRT10 KRT13 KRT14 KRT16 KRT17 KRT18 KRT19 KRT2 KRT4 KRT5 KRT6A KRT78 KRT8 KRT80 KRT9 KTN1 LAD1 LARP1 LARP4 LARP4B LARP7 LASP1 LBR LDAF1 LDB1 LDHA LGALS1 LGALS3 LIG3 LIN54 LMNA LMNB1 LMNB2 LMX1B LPCAT1 LPP LRIF1 LRPPRC LRRC47 LRRC59 LSM12 LSM14A LSM14B LSM2 LSM4 LUC7L LUC7L2 LUC7L3 LYZ MACROH2A1 MACROH2A2 MAD1L1 MAEA MAGED1 MAGED2 MAK16 MAML1 MAP3K20 MAP3K7 MAP4 MAP4K4 MAPRE1 MAT2A MATR3 MAU2 MBD1 MBD3 MCM2 MCM3 MCM4 MCM5 MCM6 MCM7 MCMBP MCTS1 MED12 MED13 MED13L MED14 MED15 MED16 MED17 MED23 MED24 MED25 MED4 MED6 MED8 METAP1 MFAP4 MFF MGMT MIA3 MISP MKI67 MLEC MLPH MMRN1 MNAT1 MOGS MORC2 MORC3 MOV10 MPG MPHOSPH6 MRE11 MRPL15 MRTO4 MSH2 MSH6 MSI2 MSL1 MTA2 MTDH MTHFD1 MTREX MYB MYBBP1A MYBL2 MYEF2 MYH14 MYH9 MYL6 MYO1B MYO5C MYOF NAA10 NAA15 NAB2 NACC1 NAP1L1 NAP1L4 NAPG NARF NARS1 NASP NAT10 NBN NCAPD2 NCBP1 NCKAP1 NCOA1 NCOA2 NCOA3 NCOA5 NCOR1 NCOR2 NEB NEDD4L NEDD8 NELFA NELFB NELFCD NELFE NF2 NFE2L1 NFIC NHERF1 NHERF2 NIPBL NMD3 NME1 NOC2L NOC4L NOL11 NOLC1 NONO NOP14 NOP16 NOP2 NOP56 NOP58 NOP9 NOSIP NPM1 NQO1 NR2F2 NR2F6 NRIP1 NSA2 NSUN2 NT5C2 NTMT1 NUCKS1 NUCLEOLIN NUDC NUDCD1 NUDT16L1 NUDT21 NUMA1 NUP107 NUP133 NUP153 NUP205 NUP210 NUP50 NUP54 NUP58 NUP93 NUP98 NUTF2 NXF1 OGT OSTF1 P4HB PA2G4 PABPC1 PABPC4 PABPN1 PAICS PAPSS1 PARK7 PARN PARP1 PARP2 PAXIP1 PBRM1 PBX1 PCBP1 PCBP2 PCF11 PCMT1 PCNA PCNP PCYT1A PDAP1 PDCD11 PDCD5 PDCD6 PDHX PDIA3 PDIA4 PDIA6 PDLIM1 PDXDC1 PEF1 PELP1 PES1 PFDN4 PFDN5 PFKP PFN1 PGD PGK1 PHAX PHF14 PHF5A PHF8 PHLDA1 PHPT1 PI15 PIAS3 PIAS4 PIN4 PIP PKHD1L1 PKM PKP3 PLAA PLEC PLEKHA7 PLK1 PLOD3 PLRG1 PML PMM2 PNN PNO1 POF1B POGK POGZ POLDIP3 POLR2C POLR2H POLR3C POLR3E PON1 POP1 POP7 POR PPA1 PPAN PPHLN1 PPIA PPIH PPIL1 PPIL4 PPL PPM1A PPM1G PPP1R10 PPP2R1A PPP4C PQBP1 PRC1 PRDX1 PRDX2 PRDX5 PRDX6 PREX1 PRKACA PRKCD PRKDC PRKRIP1 PRMT1 PRMT5 PRMT6 PRP4K PRPF19 PRPF3 PRPF31 PRPF38A PRPF38B PRPF4 PRPF40A PRPF6 PRPF8 PRRC2A PSIP1 PSMA1 PSMA3 PSMA4 PSMA5 PSMA7 PSMB3 PSMB4 PSMB5 PSMC1 PSMC2 PSMC3 PSMC5 PSMD1 PSMD12 PSMD2 PSMD3 PSMD5 PSMD6 PSMD8 PSME1 PSME3 PSME3IP1 PSMG1 PSPC1 PTBP1 PTBP3 PTGES3 PTK6 PTMA PTPN23 PUF60 PUM1 PUM2 PUM3 PWP2 PXN QKI QRICH1 RAB10 RAB1A RAB21 RAB7A RABGAP1 RACGAP1 RACK1 RAD21 RAD23B RAD50 RAE1 RAI1 RALY RAN RANBP1 RANBP2 RARA RARS1 RAVER1 RBBP5 RBBP6 RBBP7 RBM10 RBM12 RBM12B RBM14 RBM17 RBM22 RBM25 RBM26 RBM28 RBM3 RBM39 RBM4 RBM45 RBM47 RBM8A RBMX RBMX2 RBPMS RCC1 RCC2 RCOR1 RDX RECQL RFX1 RFX7 RNF113A RNF20 RNF216 RNF40 RNH1 RNPS1 RPA1 RPA2 RPF2 RPIA RPL10 RPL10A RPL11 RPL12 RPL13 RPL13A RPL14 RPL15 RPL17 RPL18 RPL18A RPL19 RPL21 RPL22 RPL23 RPL23A RPL24 RPL26 RPL26L1 RPL27 RPL27A RPL28 RPL29 RPL3 RPL30 RPL31 RPL32 RPL34 RPL35 RPL35A RPL36 RPL36A RPL36AL RPL37 RPL37A RPL38 RPL4 RPL5 RPL6 RPL7 RPL7A RPL7L1 RPL8 RPL9 RPLP0 RPLP1 RPLP2 RPN1 RPRD1A RPS10 RPS11 RPS12 RPS13 RPS14 RPS15 RPS15A RPS16 RPS17 RPS18 RPS19 RPS2 RPS20 RPS21 RPS23 RPS24 RPS25 RPS26 RPS27 RPS27A RPS28 RPS3 RPS3A RPS4X RPS5 RPS6 RPS6KB1 RPS7 RPS8 RPS9 RPSA RRBP1 RREB1 RRP1 RRP12 RRP15 RRP7A RRP9 RRS1 RSL1D1 RTCB RTF1 RTF2 RTRAF RUNX1 RUVBL1 RUVBL2 RXRA RXRB S100A10 S100A11 S100A13 S100A16 S100A7 S100A9 SACK1B SAE1 SAFB SAFB2 SAP18 SAP30BP SARNP SART1 SART3 SBDS SBNO2 SBSN SCAF11 SCAI SCRIB SEC16A SEC22B SEC23A SEC23B SEC23IP SEC24C SEC31A SEC63 SECISBP2 SEMA3C SEMG1 SERBP1 SERPINB12 SERPINB3 SERPINF2 SET SETD3 SETDB1 SF1 SF3A1 SF3A3 SF3B1 SF3B2 SF3B3 SF3B4 SF3B5 SFN SFPQ SGF29 SH3GL1 SIN3A SIRT1 SKIC8 SKP1 SLC39A6 SLC3A2 SLTM SMARCA2 SMARCA4 SMARCA5 SMARCB1 SMARCC1 SMARCC2 SMARCD1 SMARCD2 SMARCE1 SMC1A SMC2 SMC3 SMC5 SMC6 SMG8 SMU1 SND1 SNIP1 SNRNP200 SNRNP70 SNRPA SNRPA1 SNRPB2 SNRPC SNRPD1 SNRPD2 SNRPD3 SNRPE SNRPF SNTB2 SNU13 SNW1 SON SORD SPC24 SPCS1 SPDEF SPDL1 SPECC1 SPG21 SPR SPTAN1 SRBD1 SRP14 SRP68 SRP72 SRPK2 SRRM1 SRRM2 SRRT SRSF1 SRSF10 SRSF11 SRSF2 SRSF3 SRSF4 SRSF5 SRSF6 SRSF7 SRSF9 SS18 SSB SSBP3 SSBP4 SSR1 SSR3 SSR4 SSRP1 STAG2 STARD10 STAT3 STAU1 STAU2 STIM2 STIP1 STRBP STT3A STUB1 SUB1 SUGP2 SUMO1 SUMO2 SUMO4 SUPT16H SUPT4H1 SUPT5H SYMPK SYNCRIP TAF15 TAF6L TAGLN2 TALDO1 TARDBP TARS1 TASOR TASOR2 TAX1BP1 TBC1D5 TBCA TBCB TBCE TBL1X TBL1XR1 TBL3 TCEA1 TCEAL4 TCERG1 TCOF1 TDP2 TERF2IP TES TET2 TFAP2A TFAP2C TFAP4 TFRC TGM3 THOC2 THOC5 THRAP3 TIA1 TIAL1 TJP1 TJP2 TJP3 TKT TLE3 TLK2 TLN1 TMA7 TMEM214 TMOD3 TMPO TNPO1 TNPO2 TNPO3 TNRC18 TONSL TOP1 TOP2A TOP2B TP53BP1 TP63 TPD52L1 TPI1 TPM1 TPM3 TPM4 TPR TPX2 TRA2A TRA2B TRAFD1 TRAP1 TRIM11 TRIM24 TRIM25 TRIM28 TRIM33 TRIM56 TRIP6 TRIR TRMT1 TRMT112 TRPS1 TRRAP TSGA10 TSLIG3A TSLIG3B TUBB TUBB3 TUBB4A TUBB4B TUFM TXLNA TXLNG TXN TXNL1 TXNL4A U2AF1 U2AF2 U2SURP UBA1 UBA2 UBAP2L UBE2I UBE2M UBN2 UBP1 UBR7 UBTF UBXN7 UGDH UHRF1 UIMC1 UNC45A UPF1 USP10 USP13 USP14 USP34 USP39 USP5 USP7 USP9X UTP11 UTP18 UTP3 UTP4 VASP VCL VCP VPS26B VPS29 VPS35 WASHC4 WBP11 WDHD1 WDR1 WDR18 WDR26 WDR3 WDR33 WDR36 WDR43 WDR46 WDR5 WRNIP1 WTAP XIAP XPO1 XPO5 XPO7 XPOT XRCC1 XRCC5 XRCC6 XRN2 YAP1 YBX1 YBX2 YBX3 YLPM1 YTHDC1 YTHDC2 YTHDF1 YTHDF3 YWHAB YWHAE YWHAG YWHAH YWHAQ YWHAZ ZBTB1 ZBTB14 ZBTB35 ZBTB7A ZBTB7B ZC3H11A ZC3H14 ZC3H15 ZC3H18 ZC3H4 ZC3H7A ZC3HAV1 ZCCHC8 ZFHX3 ZFR ZGPAT ZMAT2 ZMYM2 ZMYM3 ZMYM4 ZMYND8 ZNF148 ZNF207 ZNF217 ZNF281 ZNF282 ZNF3 ZNF326 ZNF384 ZNF512 ZNF512B ZNF598 ZNF609 ZNF629 ZNF638 ZNF7 ZNF703 ZNF768 ZYX

Column: 41467_2018_4619_MOESM5_ESM.xlsx-2Xlink-Gene_Name
Caption: of known and previously validated ERα interactors, including FOXA1, NR2F2 and NCOR2 (Supplementary Fig. **3**)  Supplementary Data Set 3
Genes (1995): A2M AARS1 AATF ABCB9 ABCD3 ABCF1 ABHD11 ABHD13 ABT1 ACAA1 ACAP2 ACIN1 ACLY ACO2 ACOT8 ACOX1 ACOX3 ACP1 ACSS2 ACTN1 ACTN4 ACTR2 ACTR3 ACTRT1 ADAR ADARB1 ADISSP ADNP AEN AGR2 AHCY AHDC1 AHNAK AHSA1 AIMP2 AIP AK6 AKAP11 AKAP8 AKAP8L AKAP9 AKNA AKT1 ALB ALDH16A1 ALDH18A1 ALDOA ALG1 ALKBH5 ALYREF AMER1 ANLN ANP32B ANP32E ANXA11 ANXA2 ANXA4 ANXA5 ANXA6 ANXA7 AP1B1 AP1G1 AP1M1 AP1M2 AP1S1 AP2A1 AP2M1 AP2S1 APEX1 API5 APRT APTX ARCN1 ARF4 ARF5 ARF6 ARFGAP2 ARG1 ARGLU1 ARHGAP1 ARHGAP39 ARHGDIA ARID1A ARID2 ARK2N ARL1 ARL3 ARL6IP4 ARPC1A ARPC1B ARPC2 ARPC3 ARPC4 ARPC5 ARPP19 ASCC2 ASNS ATF7 ATIC ATL3 ATN1 ATP1A1 ATP5F1A ATP5F1B ATP6V0D1 ATRX ATXN10 ATXN2L AURKA BABAM1 BAG3 BAG4 BAG5 BAIAP2 BANF1 BAZ1A BAZ1B BCAP31 BCAR1 BCAS2 BCCIP BCL9L BCLAF1 BEND3 BLM BLMH BLTP3A BMS1 BOLA2 BOP1 BRAT1 BRD2 BRD4 BRD9 BRDT BRF2 BRIX1 BSCL2 BTF3 BUB3 BUD13 BUD23 BUD31 BYSL BZW1 BZW2 C11orf98 C12orf43 C18orf21 C19orf33 C19orf53 C1D C1QBP C1QC C1orf167 C1orf35 C2CD3 C3orf38 C4A C8orf33 C9orf78 CA2 CACYBP CAD CALCOCO2 CALM1 CALR CALU CAND1 CANX CAP1 CAPN1 CAPRIN1 CAPZA1 CAPZA2 CAPZB CARHSP1 CARM1 CASP14 CAT CBFB CBX1 CBX3 CBX4 CBX5 CBX6 CBX8 CC2D1A CCAR1 CCAR2 CCDC137 CCDC14 CCDC30 CCDC50 CCDC59 CCDC6 CCDC61 CCDC77 CCDC86 CCNK CCNT1 CCT2 CCT3 CCT4 CCT5 CCT6A CCT7 CCT8 CD2BP2 CDC37 CDC40 CDC42 CDC5L CDC73 CDK1 CDK13 CDK4 CDK5RAP2 CDK7 CDK9 CEBPB CEBPZ CELF1 CELSR2 CENPB CENPC CENPV CEP128 CEP131 CEP135 CEP152 CEP290 CEP350 CEP55 CEP57 CEP72 CEP78 CEP83 CEP95 CEP97 CETN2 CFDP1 CFL1 CGGBP1 CGN CHCHD3 CHD1 CHD1L CHD2 CHD4 CHD8 CHERP CHLSN CHMP1A CHMP2A CHMP3 CHORDC1 CHTOP CIRBP CIRSR CIT CKAP4 CKAP5 CKS1B CKS2 CLIC1 CLIC3 CLK4 CLMP CLPP CLPX CLTA CLTC CMAS CMBL CMSS1 CMTR1 CNDP2 CNN2 CNOT1 COIL COL18A1 COL1A1 COL1A2 COL3A1 COL9A1 COLGALT1 COPA COPB1 COPB2 COPE COPG1 CORO1A CORO1B CORO1C CORO7 COTL1 COXFA4 CPNE1 CPNE3 CPSF1 CPSF3 CPSF6 CPSF7 CRABP2 CREBBP CRIP2 CRNKL1 CROCC2 CROT CS CSDE1 CSE1L CSK CSNK1A1 CSNK1D CSNK2A1 CSNK2A2 CSNK2B CSPP1 CSRP1 CSTA CSTF1 CSTF3 CTBP1 CTBP2 CTCF CTDSPL2 CTNNA1 CTNNB1 CTNNBL1 CTNND1 CTSD CTTN CUL1 CUL3 CUL4A CUL9 CUX1 CWC15 CWC22 CWF19L1 CWF19L2 CXXC5 CYP1B1 CYTH3 DAP DARS1 DARS2 DAZAP1 DBI DBNL DBR1 DCAF13 DCAF7 DCD DCDC2 DCK DCPH1 DCTN1 DCTN2 DCTPP1 DDB1 DDB2 DDOST DDX1 DDX10 DDX17 DDX18 DDX20 DDX21 DDX23 DDX24 DDX27 DDX31 DDX39A DDX39B DDX3X DDX41 DDX42 DDX46 DDX47 DDX49 DDX5 DDX50 DDX51 DDX52 DDX54 DDX55 DDX56 DDX6 DECR1 DECR2 DEK DGCR8 DHRS4 DHX15 DHX16 DHX29 DHX30 DHX33 DHX36 DHX37 DHX38 DHX40 DHX57 DHX8 DHX9 DIDO1 DIMT1 DIRAS2 DIS3 DKC1 DLST DNAAF5 DNAH8 DNAJA1 DNAJA2 DNAJA4 DNAJB1 DNAJB11 DNAJB6 DNAJC11 DNAJC17 DNAJC7 DNAJC8 DNAJC9 DNM2 DNMT1 DNPEP DNTTIP2 DPF2 DRG1 DROSHA DSC1 DSG1 DSG2 DSP DSTN DTD1 DUS1L DUS2 DUSP11 DUSP23 DUT DYNC1H1 DYNC1I2 DYNLL1 DYNLL2 EBNA1BP2 ECPAS ECT2 EDC3 EDC4 EDF1 EEA1 EED EEF1A2 EEF1B2 EEF1D EEF1G EEF2 EEIG2 EFTUD2 EHD1 EHHADH EHMT2 EIF2A EIF2AK2 EIF2B2 EIF2S1 EIF2S2 EIF3A EIF3B EIF3D EIF3E EIF3G EIF3H EIF3I EIF3L EIF3M EIF4A1 EIF4A3 EIF4B EIF4E EIF4E2 EIF4EBP1 EIF4G1 EIF4G2 EIF4H EIF5 EIF5A EIF5B EIF6 ELAC2 ELAPOR1 ELAVL1 ELOA ELOB ELOC ELP1 EMC8 EMD EMG1 EML1 ENO1 ENY2 EP300 EPB41L4B EPPK1 EPRS1 EPS15L1 EPS8L1 EPS8L2 ERCC3 ERF ERH ERLIN1 ERP29 ERP44 ESD ESF1 ESR1 ESRP1 ESRP2 ESRRA ESYT1 ETF1 ETFA ETFB EVI2B EVPL EWSR1 EXOC8 EXOSC1 EXOSC10 EXOSC2 EXOSC3 EXOSC4 EXOSC5 EXOSC6 EXOSC7 EXOSC8 EXOSC9 EZR FAM120A FAM133B FAM32A FAM50A FAM91A1 FANCD2 FANCI FARSA FARSB FASN FASTKD4 FAU FBL FBRS FBXL6 FBXO22 FCF1 FEN1 FHDC1 FHL1 FIGN FIZ1 FKBP15 FKBP3 FKBP4 FKBP5 FLAD1 FLG FLG2 FLNA FLNB FLOT1 FLOT2 FLYWCH2 FN3KRP FNDC3B FOSL2 FOXA1 FOXN1 FRG1 FRMPD2 FSAF1 FSBP FTH1 FTSJ3 FUBP1 FUBP3 FUS FXR1 FYCO1 FYTTD1 G3BP1 G3BP2 G6PD GABARAPL2 GALK1 GALNT3 GANAB GAPDH GAR1 GATA3 GATA6 GBE1 GCN1 GDI2 GEMIN4 GEMIN8 GET3 GET4 GFPT1 GGCT GIGYF2 GINS3 GINS4 GIPC1 GLO1 GLRX3 GLUL GMFB GMPS GNAI3 GNL2 GNL3 GNL3L GOLGA1 GOLGB1 GOLPH3 GOPC GORASP2 GP5 GPATCH2 GPATCH4 GPATCH8 GPI GPKOW GRAMD1A GRAMD2B GRB2 GREB1 GREB1L GRHL2 GRSF1 GRWD1 GSE1 GSN GSPT1 GSTK1 GTF2E1 GTF2E2 GTF2F1 GTF2F2 GTF2H1 GTF2H3 GTF2H4 GTF2I GTF3C1 GTF3C2 GTF3C4 GTPBP4 GZF1 H1-0 H1-10 H1-2 H1-3 H1-4 H1-5 H2AX H3-3A H4C1 HADHA HADHB HAL HAT1 HAUS1 HAUS2 HAUS8 HBA1 HCFC1 HDAC2 HDAC7 HDDC2 HDGF HDGFL2 HDLBP HEATR1 HELLS HEXIM1 HINT1 HIP1 HIPK1 HIRIP3 HLTF HMCES HMCN1 HMG20B HMGA1 HMGB1 HMGB2 HMGB3 HMGN1 HMGN2 HMGN3 HNRNPA0 HNRNPA1 HNRNPA2B1 HNRNPA3 HNRNPAB HNRNPC HNRNPD HNRNPDL HNRNPF HNRNPH1 HNRNPH2 HNRNPH3 HNRNPK HNRNPL HNRNPLL HNRNPM HNRNPR HNRNPU HNRNPUL1 HNRNPUL2 HOXB7 HOXC9 HP1BP3 HRG HRNR HSD17B10 HSD17B4 HSDL2 HSP90AA1 HSP90AB1 HSP90B1 HSPA1B HSPA4 HSPA5 HSPA8 HSPA9 HSPB1 HSPD1 HSPH1 HTATSF1 HUWE1 HYDIN IARS1 IBTK IDE IDH1 IDH2 IGBP1 IK ILF2 ILF3 ILKAP IMMT IMP3 IMP4 INO80B IPO4 IPO5 IQGAP1 IQGAP3 IRF2BP2 IRS1 IRX5 ISG20L2 ISOC1 ITPRID2 JADE2 JADE3 JARID2 JUP KARS1 KCNT2 KCTD3 KDM1A KDM1B KDM2A KDM5B KEAP1 KHDRBS1 KHNYN KHSRP KIAA1143 KIAA1328 KIAA1755 KIF14 KIF22 KIF23 KIF2A KIF4A KIF5B KIF5C KIN KMT2D KNOP1 KPNA1 KPNA2 KPNA3 KPNA4 KPNB1 KPRP KRI1 KRR1 KRT1 KRT10 KRT13 KRT14 KRT16 KRT17 KRT18 KRT19 KRT2 KRT4 KRT5 KRT6A KRT6B KRT77 KRT78 KRT8 KRT80 KRT9 KTN1 LAGE3 LANCL1 LARP1 LARP4 LARP4B LARP7 LAS1L LASP1 LBR LDAF1 LDB1 LDHA LENG1 LENG8 LGALS1 LGALS3 LGALS7 LIG3 LLPH LMAN1 LMAN2 LMNA LMNB1 LMNB2 LMX1B LONP1 LONP2 LPCAT1 LRIF1 LRPPRC LRRC47 LRRC59 LRRFIP2 LRRN1 LRSAM1 LRWD1 LSM12 LSM14A LSM14B LSM6 LUC7L LUC7L2 LUC7L3 LUZP1 LYAR LYRM4 LYZ MACROH2A1 MACROH2A2 MAD1L1 MAGED1 MAGED2 MAK16 MAP4 MAP4K3 MAPK1 MAPRE1 MATR3 MAU2 MAZ MBD1 MBNL2 MBOAT7 MCCC1 MCCC2 MCFD2 MCM10 MCM2 MCM3 MCM4 MCM5 MCM6 MCM7 MCMBP MCRS1 MCTS1 MDN1 MEAF6 MED15 MEMO1 MEPCE METAP1 METTL14 METTL16 MFF MFN2 MIB1 MIDEAS MIF MKI67 MLEC MLF2 MLLT1 MNAT1 MNX1 MOCS3 MORC2 MORF4L1 MORF4L2 MOV10 MPG MPHOSPH10 MPHOSPH6 MPHOSPH8 MPHOSPH9 MRFAP1 MRPL13 MRPL14 MRPL15 MRPL3 MRPL49 MRPL51 MRPS11 MRPS14 MRPS16 MRTO4 MSH2 MSH6 MSI2 MTA2 MTDH MTHFD1 MTPN MTREX MYBBP1A MYD88 MYEF2 MYH11 MYH14 MYH9 MYL6 MYO1B MYO1C MYO1D MYO5B MYO5C MYO6 MYOF NAA10 NAA40 NAB2 NACC1 NAMPT NANS NAP1L1 NAP1L4 NAPA NARS1 NAT10 NBN NBR1 NCAPG2 NCBP1 NCBP2 NCBP3 NCOA2 NCOA3 NCOA4 NCOA5 NCOA7 NCOR1 NCOR2 NDUFS1 NDUFV1 NEDD8 NELFE NET1 NFATC1 NFATC2IP NFS1 NGDN NHEJ1 NHERF1 NHERF2 NHP2 NIFK NIN NIP7 NIPBL NKAP NKAPD1 NKRF NLE1 NMD3 NME1 NME2 NOC2L NOC3L NOC4L NOL10 NOL11 NOL12 NOL6 NOL7 NOL8 NOL9 NOLC1 NOM1 NONO NOP10 NOP14 NOP16 NOP2 NOP53 NOP56 NOP58 NOP9 NOPCHAP1 NOSIP NOTCH2 NPEPPS NPLOC4 NPM1 NPM3 NQO1 NR2F2 NR2F6 NRDE2 NRIP1 NSA2 NSD2 NSFL1C NSMCE3 NSUN2 NSUN5 NT5C2 NTMT1 NTPCR NUCKS1 NUCLEOLIN NUDC NUDCD1 NUDT16L1 NUDT21 NUMA1 NUP107 NUP210 NUP210L NUP37 NUP93 NUTF2 NVL NXF1 OARD1 OBSL1 ODF2 OFD1 OGT OLA1 ORC2 ORC3 ORC4 ORC5 OSBP2 OSBPL1A OSBPL8 OSTF1 OTUB1 P4HA2 P4HB PA2G4 PABPC1 PABPN1 PAF1 PAICS PAIP1 PAK1IP1 PAK4 PAPSS2 PARD6B PARN PARP1 PARP2 PATZ1 PAWR PAXIP1 PBRM1 PCBP1 PCBP2 PCDHB16 PCF11 PCID2 PCIF1 PCK2 PCM1 PCMT1 PCNA PCNP PCNT PDAP1 PDCD11 PDCD5 PDCD6 PDCD6IP PDIA3 PDIA4 PDIA6 PDLIM1 PDLIM2 PDLIM7 PDS5A PDS5B PDXDC1 PEBP1 PEF1 PELO PELP1 PES1 PFDN4 PFKL PFKP PFN1 PFN2 PGAM5 PGD PGK1 PHB2 PHF2 PHF6 PHF8 PHGDH PHPT1 PI15 PIAS3 PIAS4 PIBF1 PIN1 PIN4 PINX1 PIP PIP4K2C PIR PKHD1L1 PKLR PKM PKP1 PKP2 PKP3 PLAA PLEC PLEKHA7 PLEKHF2 PLEKHG3 PLK1 PLOD3 PLRG1 PML PMM2 PNKP PNN PNO1 POC5 POF1B POGZ POLA2 POLB POLD1 POLD3 POLDIP2 POLDIP3 POLE3 POLE4 POLR1A POLR1B POLR1C POLR1D POLR1E POLR1F POLR1G POLR2B POLR2E POLR2G POLR2H POLR3C POLR3F PON1 POP1 POP4 POP7 PPA1 PPA2 PPAN PPARD PPHLN1 PPIA PPIB PPIG PPIH PPIL1 PPIL2 PPIL3 PPIL4 PPL PPM1G PPP1CA PPP1CC PPP1R10 PPP1R8 PPP2R1A PPWD1 PQBP1 PRC1 PRDM15 PRDX1 PRDX2 PRDX5 PRDX6 PREX1 PRIM2 PRKACA PRKAG1 PRKAR1A PRKCD PRKD2 PRKD3 PRKDC PRKRIP1 PRMT1 PRMT2IP PRMT5 PRMT6 PRP4K PRPF19 PRPF3 PRPF31 PRPF38A PRPF38B PRPF4 PRPF40A PRPF6 PRPF8 PRRC2A PRRC2C PSIP1 PSMA1 PSMA3 PSMA4 PSMA5 PSMA6 PSMA7 PSMB1 PSMB2 PSMB3 PSMB4 PSMB5 PSMC1 PSMC2 PSMC3 PSMC6 PSMD1 PSMD10 PSMD14 PSMD2 PSMD3 PSMD4 PSMD5 PSMD6 PSMD7 PSMD9 PSME2 PSME3 PSME3IP1 PSPC1 PTBP1 PTBP3 PTGES3 PTK6 PTMA PTMS PTPA PTPRK PTRH2 PUF60 PUM2 PUM3 PUS1 PUS7 PWP1 PWP2 PXN PYM1 QKI RAB10 RAB14 RAB1A RAB1B RAB21 RAB3D RAB5A RAB5C RAB7A RABGAP1 RACGAP1 RACK1 RAD21 RAD23B RAD50 RAD54L2 RAE1 RALY RAMAC RAN RANBP1 RANGAP1 RARA RARS1 RASA1 RAVER1 RBBP4 RBBP6 RBBP7 RBBP8NL RBIS RBM10 RBM12 RBM12B RBM14 RBM15 RBM15B RBM19 RBM22 RBM25 RBM26 RBM27 RBM28 RBM3 RBM33 RBM34 RBM39 RBM4 RBM45 RBM47 RBM4B RBM5 RBM6 RBM7 RBM8A RBMX RBMX2 RBMXL1 RBPJ RBPMS RC3H1 RCC1 RCC2 RCL1 RCN2 RCOR1 RDX RECQL RECQL4 RECQL5 REEP3 REPIN1 REXO4 RFC1 RFC2 RFC5 RFWD3 RHBDD2 RIOX1 RIOX2 RLIM RMI2 RMP64 RNASEH2A RNF113A RNF114 RNF14 RNF216 RNF25 RNFT1 RNFT2 RNGTT RNH1 RNMT RNPS1 RO60 RP9 RPA1 RPA2 RPA3 RPF1 RPF2 RPL10 RPL10A RPL11 RPL12 RPL13 RPL13A RPL14 RPL15 RPL17 RPL18 RPL18A RPL19 RPL21 RPL22 RPL22L1 RPL23 RPL23A RPL24 RPL26 RPL26L1 RPL27 RPL27A RPL28 RPL29 RPL3 RPL30 RPL31 RPL32 RPL34 RPL35 RPL35A RPL36 RPL36A RPL36AL RPL37 RPL37A RPL38 RPL4 RPL5 RPL6 RPL7 RPL7A RPL7L1 RPL8 RPL9 RPLP0 RPLP1 RPLP2 RPN1 RPN2 RPP14 RPP25L RPP30 RPP38 RPP40 RPS10 RPS11 RPS12 RPS13 RPS14 RPS15 RPS15A RPS16 RPS17 RPS18 RPS19 RPS19BP1 RPS2 RPS20 RPS21 RPS23 RPS24 RPS25 RPS26 RPS27 RPS27A RPS27L RPS28 RPS3 RPS3A RPS4X RPS5 RPS6 RPS6KA4 RPS6KB1 RPS7 RPS8 RPS9 RPSA RRBP1 RREB1 RRM2 RRP1 RRP12 RRP15 RRP1B RRP36 RRP7A RRP8 RRP9 RRS1 RSBN1 RSBN1L RSL1D1 RSL24D1 RSRC2 RTCB RTF2 RTRAF RUFY2 RUVBL1 RUVBL2 RXRA RXRB S100A1 S100A10 S100A11 S100A13 S100A16 S100A9 S100P SACK1B SACK1H SAFB SAFB2 SAP18 SAP30BP SARNP SART1 SART3 SBDS SBNO2 SBSN SCAF1 SCAI SCP2 SCRIB SCYL1 SDAD1 SEC13 SEC16A SEC23B SEC24C SEC31A SEH1L SELENOH SEMA3C SENP3 SERBP1 SERF2 SERPINF2 SERPINH1 SET SETD3 SF1 SF3A2 SF3A3 SF3B1 SF3B2 SF3B3 SF3B4 SF3B5 SF3B6 SFN SFPQ SH3BGRL SHKBP1 SHMT2 SIN3A SKP1 SLBP SLC1A5 SLC25A10 SLC25A5 SLC39A7 SLFN5 SLIT2 SLTM SLX9 SMARCA4 SMARCA5 SMARCAL1 SMARCB1 SMARCC2 SMARCD2 SMARCE1 SMC1A SMC2 SMC3 SMC5 SMC6 SMCHD1 SMN1 SMNDC1 SMS SMTN SMU1 SND1 SNIP1 SNRNP200 SNRNP40 SNRNP70 SNRPA SNRPA1 SNRPB2 SNRPC SNRPD1 SNRPD2 SNRPD3 SNRPE SNRPF SNU13 SNW1 SNX3 SON SORD SOX13 SP3 SPATS2 SPATS2L SPCS2 SPDEF SPECC1 SPEM1 SPICE1 SPIN1 SPOUT1 SPTAN1 SPTY2D1 SQSTM1 SRBD1 SREK1IP1 SRFBP1 SRP14 SRP72 SRP9 SRPK2 SRRM1 SRRM2 SRRT SRSF1 SRSF10 SRSF11 SRSF2 SRSF3 SRSF4 SRSF5 SRSF6 SRSF7 SRSF9 SS18 SSB SSBP1 SSBP3 SSH2 SSR3 SSR4 SSRP1 SSU72 STAP2 STARD10 STAT1 STAU1 STAU2 STEEP1 STIP1 STMN1 STOM STRAP STRBP STT3B STUB1 SUB1 SUCLG1 SUGP2 SUMO1 SUMO2 SUMO3 SUMO4 SUN1 SUPT16H SUPT4H1 SUPT5H SURF2 SURF6 SYMPK SYNCRIP SYNE1 TADA3 TAF15 TAF3 TAF6L TAGLN TAGLN2 TARDBP TASOR2 TAX1BP1 TBC1D10B TBC1D2B TBC1D31 TBCA TBCB TBCC TBK1 TBL1XR1 TBL3 TBPL1 TBX2 TCEA1 TCEA2 TCEAL4 TCERG1 TCHHL1 TCOF1 TCP1 TDP2 TEDC1 TENT4B TERF2 TES TET2 TEX10 TFAP2A TFAP2C TFAP4 TFRC TGM3 THAP11 THOC3 THOC6 THRAP3 THUMPD1 TIA1 TIAL1 TJP1 TJP2 TKT TLE1 TLE3 TLE5 TLN1 TMA16 TMA7 TMED10 TMED9 TMF1 TMOD2 TMPO TNIP1 TNIP2 TNPO1 TNPO2 TNRC18 TOMM20 TOMM34 TONSL TOP1 TOP2A TOP2B TP53BP1 TPD52L1 TPI1 TPM3 TPM4 TPR TPX2 TRA2A TRA2B TRAF3IP2 TRAFD1 TRAP1 TRIM11 TRIM24 TRIM25 TRIM26 TRIM27 TRIM28 TRIM32 TRIM33 TRIM37 TRIM41 TRIM56 TRIM69 TRIM8 TRIO TRIP11 TRIP12 TRIP13 TRIP6 TRIR TRIT1 TRMT1 TRMT10A TRMT112 TRMT1L TRMT2A TRMT6 TRNT1 TRPS1 TSEN34 TSG101 TSLIG2 TSLIG3B TSPYL1 TSPYL5 TSR1 TTC31 TTF1 TTLL5 TUBA1C TUBB TUBB3 TUBB4A TUBB4B TUBB6 TUFM TXLNA TXLNG TXN TXNDC17 TXNL1 TXNRD2 TYSND1 U2AF1 U2AF2 U2SURP UBA1 UBAP2L UBE2C UBE2E1 UBE2I UBE2K UBE2L3 UBE2M UBL5 UBTF UFD1 UFM1 UGDH UHRF1 UIMC1 UNC45A UPF1 URB1 URB2 USP10 USP11 USP3 USP36 USP39 USP5 USP7 UTP11 UTP14A UTP15 UTP18 UTP20 UTP23 UTP25 UTP3 UTP4 UTP6 VANGL1 VASP VAV2 VCL VCP VEZF1 VLDLR VPS16 VPS26B VPS29 VPS33A VPS35 VPS72 VRK1 WBP11 WDHD1 WDR1 WDR11 WDR12 WDR18 WDR3 WDR33 WDR36 WDR43 WDR46 WDR5 WDR55 WDR74 WDR75 WDR76 WDR77 WDR82 WDR89 WRNIP1 WWC1 XIAP XPO1 XPO5 XPOT XRCC1 XRCC5 XRCC6 XRN1 XRN2 YBX1 YBX2 YBX3 YJU2 YLPM1 YTHDC1 YTHDF3 YWHAB YWHAE YWHAG YWHAH YWHAQ YWHAZ ZBTB1 ZBTB11 ZBTB7A ZC3H11A ZC3H14 ZC3H15 ZC3H18 ZC3H3 ZC3H4 ZC3H7B ZC3H8 ZC3HAV1 ZCCHC17 ZCCHC4 ZCCHC8 ZCCHC9 ZFP64 ZFP91 ZFPM1 ZFR ZFYVE21 ZGPAT ZGRF1 ZKSCAN1 ZMAT2 ZMYM2 ZMYM3 ZMYND11 ZMYND8 ZNF106 ZNF146 ZNF148 ZNF16 ZNF207 ZNF217 ZNF22 ZNF24 ZNF275 ZNF281 ZNF282 ZNF283 ZNF3 ZNF318 ZNF326 ZNF385A ZNF467 ZNF48 ZNF512 ZNF512B ZNF574 ZNF579 ZNF593 ZNF609 ZNF629 ZNF638 ZNF668 ZNF687 ZNF703 ZNF771 ZNF787 ZNF800 ZRANB2 ZSCAN21 ZSWIM3

Column: 41467_2018_4619_MOESM10_ESM.xlsx-OHT_ESR1-Unnamed_2
Caption: IgG samples (log2Fold-Change > 1, adj. p-value < 0.01, Limma moderated t-test) (Supplementary Data **8**)  Supplementary Data Set 8
Genes (412): ABCB9 ACOX1 ACSS2 ADNP AHDC1 AKAP8 AKAP8L AKT1 ANXA4 ANXA7 AP1B1 AP1M1 AP2M1 ARF5 ARID1A ARID1B ATF7 ATXN2L BAG3 BAG4 BCL9L BCOR BCR BEND3 CACYBP CALM1 CALR CALU CARM1 CCAR1 CCDC50 CCT7 CDC37 CEBPB CELF1 CELSR2 CENPB CEP131 CHD4 CHERP CIRBP CLIC3 COPB2 CORO1B CPNE3 CPSF1 CPSF6 CPSF7 CREBBP CRIP2 CSDE1 CSRP1 CSTF1 CSTF3 CTBP1 CTBP2 CTSD CUX1 CXXC5 DAZAP1 DCAF7 DCK DCTPP1 DDB1 DDX17 DDX20 DDX3X DDX5 DHRS4 DHX9 DIDO1 DNAAF5 DNAJA1 DNAJA2 DNAJB1 DNAJB11 DPF2 DRG1 DROSHA DYNLL1 DYNLL2 EIF3H EIF4A1 EIF4H ELAVL1 EP300 ESR1 ESRP1 ESRP2 EVPL EWSR1 FAM120A FAM91A1 FBRS FIP1L1 FKBP4 FKBP5 FOXA1 FOXP4 FUBP1 FUBP3 FUS G3BP1 GABARAPL2 GALK1 GATA3 GEMIN8 GOLGA1 GOPC GRB2 GREB1 GREB1L GRHL2 GSE1 GSTK1 GTF3C1 GTF3C3 GTF3C4 HAT1 HDAC1 HDAC2 HDDC2 HMCES HMG20B HNRNPA0 HNRNPA1 HNRNPA2B1 HNRNPA3 HNRNPAB HNRNPC HNRNPD HNRNPDL HNRNPF HNRNPH1 HNRNPH2 HNRNPH3 HNRNPK HNRNPL HNRNPM HNRNPR HNRNPU HNRNPUL1 HNRNPUL2 HRG HSD17B4 HSP90AA1 HSP90AB1 HSPA5 HSPA8 HTATSF1 IGBP1 IRF2BP1 IRX5 ITPRID2 JADE3 KDM1A KDM3B KEAP1 KHDRBS1 KHNYN KHSRP KPNA1 KPNA3 LAGE3 LDAF1 LDB1 LGALS3 LMAN1 LUC7L2 LUC7L3 MAD1L1 MAGED1 MATR3 MBD3 MCCC2 MCM2 MCM4 MCM5 MCMBP MCTS1 MIB1 MIDEAS MKRN2 MLF2 MORC3 MPHOSPH9 MSI2 MTA1 MTA2 MYEF2 MYO5C NACC1 NAP1L1 NAP1L4 NAPA NBR1 NCOA3 NCOA4 NCOR1 NCOR2 NEDD8 NFIB NFIC NMD3 NONO NQO1 NR2F2 NR2F6 NRIP1 NUDT16L1 NUDT21 NUMA1 NUP107 NUP93 OGT OSTF1 P4HB PABPC1 PARN PBX1 PCBP1 PCM1 PCMT1 PDCD6 PDIA3 PDIA6 PELO PFDN4 PFN1 PHF14 PHF8 PHPT1 PIAS3 PIAS4 PIN1 PKM PNKP POF1B POGZ PPHLN1 PPIL2 PRKAR1A PRMT1 PSMA1 PSMA4 PSME3 PSPC1 PTBP1 PUM1 PXN QKI RAB10 RAB5A RACK1 RAI1 RALY RARA RAVER1 RBBP7 RBM10 RBM12 RBM12B RBM14 RBM22 RBM25 RBM3 RBM4 RBM45 RBM47 RBM6 RBMX RBMXL1 RCN2 RCOR1 RERE RNF113A RNF114 RNF216 RNF40 RPA1 RPL10 RPS2 RPSA RUNX1 RUVBL1 RXRA RXRB SACK1H SAFB SAFB2 SAR1A SBNO2 SCAI SCP2 SEC16A SERPINH1 SF1 SF3B4 SFPQ SIRT1 SMAD4 SMARCA4 SMARCC2 SMARCD1 SMARCD2 SMARCE1 SMC1A SMC3 SMCHD1 SMN1 SNRNP70 SNRPA SNRPC SNRPD1 SNRPD2 SNRPD3 SNRPE SNRPF SOX13 SPDEF SPECC1 SQSTM1 SREK1 SRP9 SRRT SRSF1 SRSF10 SRSF2 SRSF4 SRSF5 SRSF6 SRSF7 SRSF9 STIP1 STRAP STRBP SUGP2 SUMO1 SUMO2 SUMO3 SUN1 SUPT5H SYNCRIP TAF15 TARDBP TAX1BP1 TBCB TBL1X TBX2 TCEAL4 TET2 TFAP2C TFAP4 TIA1 TIAL1 TLE3 TLE5 TLK2 TNPO1 TNPO2 TNRC18 TONSL TP53BP1 TRA2B TRAFD1 TRIM24 TRIM25 TRIM26 TRIM28 TRIM33 TRIP6 TRMT1 TRPS1 TUBA1C TUBB TUBB4B U2AF1 U2AF2 UBE2I UIMC1 UNC45A UPF1 VANGL1 WDR33 WDR5 WDR82 WIZ XPO1 XRCC1 YAP1 YBX1 YLPM1 ZBTB1 ZBTB7A ZBTB7B ZC3H4 ZC3H7B ZFHX3 ZFPM1 ZFR ZKSCAN1 ZMIZ1 ZMYM2 ZMYND8 ZNF207 ZNF217 ZNF282 ZNF318 ZNF326 ZNF609 ZNF687 ZNF703
